Paper: PMC10330817
Gene lists read by software from the paper's tables and supplementary files (Rummagene). Names were converted to human gene symbols, whatever the organism studied; row order is not kept.

Column: Data_Sheet_1.docx-0-Ligands_of_interest
Caption: regulatory potential scores into account. We named these selected ligands: ligands of interest (LOI; **Supplementary Table 1**)  Click here for additional data file
Genes (10): BMP2, BMP7, CCN2, FGF2, HMGB2, IL1B, PCDHGA7, SPP1, TGFB1, YARS1

Column: fncel-17-1178504.pdf-1-Gene_name
Genes (22): ACTB, CCL2, CCNF, CX3CR1, E2F7, FOS, GPR34, IL6, KIF2C, LCN2, MKI67, MMP14, MMP3, MMP7, MMP9, P2RY12, P2RY13, PHF19, SHCBP1, TACC3, TREM2, TYMS
